Paper: PMC8571525
Source: Rummagene, which extracts columns of genes from supplementary tables. Genes are given as human symbols even where the study used another organism, and not in the table's order.

Column: mmc3.xlsx-Supplemental_Table_2-Unnamed_8
Genes (768): ABCA1, ABCA12, ABCB11, ABCB9, ABCG2, ABCG4, ACBD7, ACER2, ACKR2, ACOX2, ACP5, ACP7, ACTA2, ACTL8, ADAMTS17, ADAMTS7, ADGRF4, ADM, ADPRHL1, AEN, AGPAT4, ALDH1L1, ALOX5, ALOXE3, AMOT, ANGPTL4, ANKRA2, ANKRD1, ANKRD24, ANKRD34A, ANKRD65, ANXA8, ANXA8L1, AP3B2, APLF, APLP1, APOBEC3B, APOBEC3C, APOBEC3H, APOD, AQP3, ARAP3, ARC, AREG, ARG2, ARHGAP23, ARHGAP30, ARNT2, ARRDC4, ARV1, ARVCF, ASCC3, ASTN2, ASXL3, ATF3, ATG12, ATOH8, ATP10A, ATP10D, AXL, B3GAT2, BACH2, BBC3, BCL10, BCL11A, BDKRB2, BEST1, BEX2, BHLHE40, BLNK, BLOC1S2, BLZF1, BTBD19, BTG1, BTG2, C1QL3, C1R, C1orf105, C21orf91, C22orf23, C2CD4A, C5orf34, C6orf118, CA2, CABYR, CACNG4, CALD1, CALML6, CARD6, CASP10, CATSPER1, CAVIN1, CCDC107, CCDC148, CCDC170, CCDC174, CCDC178, CCDC187, CCDC74A, CCL4L2, CCL5, CCN2, CCNG2, CD163L1, CD274, CD36, CD70, CD96, CDC42EP3, CDH4, CDIP1, CDK5R2, CDKN1A, CDO1, CEL, CEP85L, CFAP45, CFAP73, CFAP77, CHD9NB, CHN1, CHST3, CHST4, CHST6, CKB, CLDN6, CLEC17A, CLEC2D, CLIC5, CLK1, CLYBL, COL17A1, COL1A1, COL9A3, CPA4, CPAMD8, CPEB2, CPEB4, CPNE2, CPNE7, CRCT1, CREB5, CRLF1, CSAG3, CSF1, CSRNP1, CSRP2, CST7, CSTA, CXCL1, CXCL11, CXCR2, CYBB, CYGB, CYLD, CYP11A1, CYP1A1, CYP1A2, CYP2E1, CYP4F11, CYP4F2, CYTH4, DAPP1, DCLK1, DDB2, DDIT3, DDX60, DENND2C, DEPDC7, DET1, DGKA, DHRS9, DHX58, DIAPH3, DIO3, DISP2, DISP3, DLX1, DLX2, DLX4, DMTN, DNAH17, DNAI1, DNAI3, DNAJB5, DNAJC6, DNM1, DOCK11, DOCK3, DPF1, DPH6, DQX1, DRAM1, DRAXIN, DSC3, DSE, DTL, DTX1, DTX3, DUSP1, DUSP11, DUSP14, DUSP5, DUSP8, DYNLT4, DYRK1B, DYRK3, DZIP1L, E2F7, E2F8, EDA2R, EDN2, EGR2, EGR3, EGR4, EID2B, ELF5, ELFN2, ENKUR, EOMES, EPPK1, EPS8L2, ERFE, ERLN, ERN1, ESAM, ESCO2, ETV7, FAM13C, FAM53C, FAM78B, FAS, FBLN1, FBXO8, FBXW10, FBXW7, FCMR, FDXR, FGD2, FGF19, FGF2, FGFBP1, FLG, FOSB, FOSL1, FRMD4B, FRMPD2, FST, FSTL4, GABRD, GABRE, GAD1, GADD45A, GADD45B, GADD45G, GAL3ST2, GALNT4, GALNT9, GALR2, GAMT, GARIN1A, GAS7, GASK1B, GAST, GATA3, GBP5, GDAP1, GDF15, GDPD4, GEM, GFI1, GGT6, GIPR, GJB4, GJC1, GLDC, GLIPR1, GLIPR2, GLS2, GNAI1, GNG7, GPCPD1, GPM6B, GPNMB, GPR132, GPR153, GPR176, GPR3, GPR87, GPRC5B, GPRIN2, GRHL1, GRHL3, GRIK4, GRIK5, GRIN2C, GRIP2, GSDME, H2AC11, H2BC11, H2BC15, H2BC18, H2BC4, H3C8, H4C8, HAP1, HBB, HBEGF, HCAR1, HDAC5, HDAC9, HEG1, HERC5, HES2, HES6, HIC1, HMCN2, HOXA13, HRNR, HSPA1L, HSPA4L, HTRA3, ID3, IER5, IFIT2, IFIT3, IFNL1, IGFBP7, IGFL2, IKBIP, IL12A, IL18R1, IL1RN, IL31RA, IL6R, INHBA, INKA2, INPP5D, IQGAP2, IRAK3, ISG15, ITGAM, ITGB7, ITGBL1, IZUMO1R, JADE2, JCAD, KANK3, KBTBD8, KCND2, KCNE4, KCNH3, KCNQ3, KDM6A, KIF17, KIF1A, KIF26B, KIF3C, KIRREL3, KLF15, KLHDC7A, KLHL29, KLHL30, KLK5, KLK6, KLK7, KLK8, KPNA7, KRT14, KRT15, KRT16, KRT17, KRT5, KRT6A, KRT6B, KRTAP3-1, LACC1, LAMA1, LAMA2, LAMP3, LAPTM5, LCAT, LCE1B, LCE1D, LCE1E, LDLRAD1, LETM2, LGALS7B, LGR5, LHFPL6, LIF, LIN7A, LPXN, LRATD1, LRIG3, LTBP2, LY6D, LY6G6C, LYNX1, MAB21L4, MAFA, MAK, MAML3, MAN1A1, MAN1C1, MAST4, MATN1, MCAM, MCC, MDM2, MERTK, MEX3B, MFGE8, MFSD2A, MGAM2, MGME1, MICALL1, MICALL2, MICB, MITF, MLLT11, MMP1, MMP10, MMP11, MORN3, MPP2, MR1, MRAS, MRPL23, MSMB, MTARC1, MUC19, MXD1, MYB, MYBPHL, MYC, MYH15, MYLK2, MYO3B, MYRFL, NABP1, NBPF10, NCF2, NCMAP, NDUFV2, NECTIN4, NID1, NKX1-2, NLRP1, NLRP7, NOXRED1, NPL, NPR1, NPTXR, NR1D1, NR4A3, NR5A2, NREP, NRIP3, NTF4, NTN1, NTNG2, OASL, ODAD1, OLFM2, OLFML2A, P2RY2, PAG1, PALLD, PCDHB3, PCDHGA6, PCDHGA9, PDE2A, PDGFC, PEAR1, PER1, PGF, PHLDA3, PHLDB3, PHYHIP, PI3, PIDD1, PIK3R1, PIWIL2, PKDCC, PLA2G4E, PLA2G4F, PLAAT1, PLAU, PLB1, PLCL2, PLEKHA4, PLK3, PLTP, PLXNB3, PMAIP1, PMP22, POLH, POLR2J3, POMZP3, POU2F2, POU2F3, PPM1D, PPP1R15A, PPP1R1B, PPP1R3G, PPP4R4, PRAF2, PRCD, PRDM1, PROCR, PRSS35, PSTPIP2, PTAFR, PTBP2, PTCHD4, PTGER4, PTGS1, PTGS2, PTP4A1, PTPRN2, PWP2, RAB38, RAB3B, RAC2, RAET1L, RASGRP3, RASL11A, RASSF1, RASSF2, RASSF5, RASSF8, RCAN1, RCBTB2, RECK, REXO5, RFESD, RGL1, RGPD2, RGS12, RGS16, RGS2, RHCG, RHEBL1, RIBC2, RIMBP3, RIOK3, RNASE7, RND1, RNF19B, RNF222, RNFT2, ROPN1L, RPS6KA5, RRAD, RRM2B, RRP12, RSAD2, RSRC2, RTL5, RTL9, RTN4IP1, RWDD3, S100A2, S100A9, S1PR3, SACK1A, SAMD9, SARNP, SCARA3, SCEL, SCIN, SCN3A, SCN4A, SCNN1D, SDK1, SELPLG, SEMA3F, SEMA3G, SEPTIN3, SERPINB2, SERPINB9, SERPINE1, SERPINE2, SERTAD1, SESN1, SESN2, SETX, SFN, SHC2, SHISA8, SIPA1L2, SLC12A4, SLC15A2, SLC16A2, SLC16A6, SLC16A9, SLC1A3, SLC22A4, SLC25A45, SLC2A3, SLC35E4, SLC37A2, SLC38A11, SLC4A7, SLC7A8, SLFN5, SMAD6, SMIM35, SMPD1, SMTN, SMTNL2, SNAI1, SNAI2, SNPH, SOAT1, SOCS1, SOCS4, SORBS2, SORCS3, SOX18, SP8, SPATA18, SPDYE18, SPINK5, SPMIP9, SPOCD1, SPON1, SPP1, SPRR1B, SRPX2, SRRM3, SSUH2, ST6GALNAC2, STC1, STK17A, STK33, STOM, STRA6, STX11, STX19, SUSD4, SUSD6, SYNE1, SYNJ1, SYTL1, TBC1D2, TCF4, TENM4, TENT5B, TENT5C, TEX14, TFAP4, TFEC, THRA, THSD4, THSD7A, THUMPD2, TIGAR, TIGD3, TINCR, TLCD3B, TLE4, TLX2, TMC8, TMEM132B, TMEM154, TMEM156, TMEM217, TMEM229B, TMEM40, TMEM63C, TMEM86A, TMOD1, TMPRSS11E, TMPRSS13, TMPRSS7, TMTC4, TNF, TNFAIP3, TNFRSF10C, TNFRSF14, TNFRSF9, TNFSF14, TNFSF9, TOGARAM2, TP53I3, TP53INP1, TP53INP2, TRAF1, TRANK1, TREH, TRIB2, TRIM22, TRIM26, TRIM29, TRPV3, TSC22D1, TSC22D3, TSPAN1, TSPYL2, TTC9B, TTYH2, TUBB2A, TUBB6, TWIST1, TYW1B, UGT2A3, ULBP2, UPK2, USH1G, USP11, USP53, VANGL2, VASN, VCPKMT, VGF, VGLL1, VIM, VWCE, WASF1, WFDC2, WHAMM, WNT4, WNT7A, WNT9A, XDH, XPC, YAP1, ZACN, ZAN, ZBED2, ZBTB10, ZBTB12, ZBTB21, ZC3H6, ZC3HAV1, ZEB1, ZFP3, ZFYVE1, ZMAT3, ZNF132, ZNF136, ZNF165, ZNF181, ZNF280C, ZNF383, ZNF385A, ZNF425, ZNF441, ZNF488, ZNF525, ZNF540, ZNF571, ZNF575, ZNF583, ZNF600, ZNF630, ZNF654, ZNF655, ZNF658, ZNF674, ZNF697, ZNF79, ZNF841, ZNF862, ZNF93, ZSWIM8
